Paper: PMC12318624
Gene lists read by software from the paper's tables and supplementary files (Rummagene). Names were converted to human gene symbols, whatever the organism studied; row order is not kept.

Column: 6152118.f1.pdf-0-Gene
Genes (8): CTH SRSF11 LRRC40 LRRC7 ANKRD13C NEGR1 PTGER3 ZRANB2

Column: 6152118.f1.pdf-1-LRRIQ3
Genes (8): TNNI3K LHX8 LRRC53 CRYZ FPGT ACADM TYW3 SLC44A5

Column: 6152118.f1.pdf-12-RABGGTB
Genes (8): DNAJB4 FUBP1 ASB17 RABGGTB MSH4 AK5 GIPC2 PIGK

Column: 6152118.f1.pdf-30-ZZZ3
Genes (8): USP33 ZZZ3 IFI44 ADGRL2 ADGRL4 PTGFR NEXN IFI44L
